Source: Rummagene, which extracts columns of genes from supplementary tables. Genes are given as human symbols even where the study used another organism, and not in the table's order.

Genes (9): ATP5F1A ATXN1 ERH FILIP1L MKRN2 MYC RBMX SND1 TRIM25
Column: ADVS-13-e05806-s002.pdf-3-Immunogen

Genes (5): ACTB BCL2L1 LAMB3 PLK2 PLXNA2
Column: ADVS-13-e05806-s002.pdf-6-EPHA2

Paper: PMC12767015
